Paper: PMC5655228
Gene lists read by software from the paper's tables and supplementary files (Rummagene). Names were converted to human gene symbols, whatever the organism studied; row order is not kept.

Column: oncotarget-08-80651.nxml--No
Caption: We first designed siRNA sequences specific to human TGF-β1 and COX-**2**  Samples information used in the studyHS1HS2HS3NS1NS2NS3
Genes (5): KRAS LZTR1 PTPN11 SPTA1 SPTB
